Gene lists read by software from the paper's tables and supplementary files (Rummagene). Names were converted to human gene symbols, whatever the organism studied; row order is not kept.

Genes (67): AKT1, AKT2, ALPL, ATG7, BST1, CD93, CEACAM3, CLEC6A, CPPED1, CREB5, CRISPLD2, CSF3, CSF3R, CTSG, CXCL8, CXCR1, CXCR2, CYBB, CYP4F3, DNASE1, DYSF, ELANE, ENTPD4, F3, FCAR, FCGR3B, FPR1, FPR2, G0S2, HMGB1, HPSE, IL17A, IL1B, IL6, IRAK4, ITGAM, ITGB2, KCNJ15, KCNN3, LILRB2, MAPK1, MAPK3, MGAM, MME, MMP9, MPO, MTOR, PADI4, PDE4B, PIK3CA, PTAFR, RIPK1, RIPK3, S100A12, SELP, SELPLG, SIGLEC14, SIGLEC5, SLC22A4, SLC25A37, TECPR2, TLR2, TLR4, TLR7, TLR8, TNF, TNFRSF10C
Column: Table1.DOCX-0-HGNC_symbol
Caption: Click here for additional data file

Genes (66): AKT1, AKT2, ALPL, ATG7, BST1, CD93, CEACAM3, CLEC6A, CPPED1, CREB5, CRISPLD2, CSF3, CSF3R, CTSG, CXCL8, CXCR1, CXCR2, CYBB, CYP4F3, DYSF, ELANE, ENTPD4, F3, FCAR, FCGR3B, FPR1, FPR2, G0S2, H2BC4, HMGB1, HPSE, IL17A, IL1B, IL6, IRAK4, ITGAM, ITGB2, KCNJ15, KCNN3, LILRB2, MAPK1, MAPK3, MGAM, MME, MMP9, MPO, MTOR, PADI4, PDE4B, PIK3CA, PTAFR, RIPK1, RIPK3, S100A12, SELP, SELPLG, SIGLEC14, SLC22A4, SLC25A37, TECPR2, TLR2, TLR4, TLR7, TLR8, TNF, TNFRSF10C
Column: Table1.DOCX-0-Ensembl
Caption: Click here for additional data file

Genes (63): AKT1, AKT2, ALPL, ATG7, BST1, CD93, CEACAM3, CLEC6A, CPPED1, CREB5, CRISPLD2, CSF3, CSF3R, CTSG, CXCR1, CXCR2, CYBB, DNASE1, DYSF, ELANE, ENTPD4, F3, FCAR, FCGR3B, FPR1, FPR2, G0S2, HMGB1, HPSE, IL17A, IL1B, IL6, IRAK4, ITGAM, ITGB2, KCNJ15, KCNN3, LILRB2, MAPK1, MAPK3, MGAM, MME, MMP9, MPO, MTOR, PADI4, PDE4B, PIK3CA, PTAFR, RIPK1, S100A12, SELP, SELPLG, SIGLEC14, SIGLEC5, SLC22A4, SLC25A37, TECPR2, TLR2, TLR4, TLR7, TLR8, TNF
Column: Table1.DOCX-1-Gene
Caption: Click here for additional data file

Paper: PMC10151567
